Source: Rummagene, which extracts columns of genes from supplementary tables. Genes are given as human symbols even where the study used another organism, and not in the table's order.

Genes (23): GLI1, POU5F1, TIAM2, CERS4, CTNNB1, CCND2, STAT3, CERS2, CERS1, CCND1, CD47, GAPDH, ALDH1A1, MMP7, BMI1, NANOG, CERS6, CERS3, MYC, PROM1, CD44, CERS5, SOX2
Column: 12916_2023_3243_MOESM3_ESM.xlsx-Primers-Unnamed_1
Caption: and determined using the 2−ΔΔCt method. The primer sequences are listed in Additional file **3**  Additional file 3. Materials and resources

Genes (84): CYP3A4, ELK1, MYC, DHFR, BRCA1, MET, CDK4, MSH2, ERBB3, EGFR, ABCC2, ARNT, GSTP1, RB1, UGCG, ABCC3, XPA, CYP3A5, RELB, NFKBIB, CDKN1A, FGF2, CYP2E1, TOP2A, XPC, EPHX1, TP53, MVP, BCL2, TNFRSF11A, CLPTM1L, RARB, NFKB2, ABCC5, ABCG2, NAT2, GSK3A, RXRA, CYP1A1, CDKN2D, SOD1, ESR2, ABCB1, RARA, CYP2D6, CYP2B6, CYP2C9, NFKB1, CDKN1B, PPARA, CYP1A2, PPARD, IGF1R, APC, CDKN2A, CCND1, TOP2B, HIF1A, BCL2L1, CDK2, FOS, TPMT, RXRB, ABCC1, ATM, BAX, ESR1, ERCC3, NFKBIE, ERBB4, AHR, BRCA2, SULT1E1, PPARG, CYP2C19, RARG, TOP1, BLMH, AP1S1, ERBB2, IGF2R, CYP2C8, CCNE1, AR
Column: 12916_2023_3243_MOESM4_ESM.xlsx-Sheet2-Unnamed_1
Caption: are listed in Additional file 3. Additionally, we used the RT2 Profiler PCR Array (#PAHS-00**4**)  Additional file 4. PCR array

Paper: PMC10775422
